Paper: PMC10187438 (part 2 of 3)
Gene lists read by software from the paper's tables and supplementary files (Rummagene). Names were converted to human gene symbols, whatever the organism studied; row order is not kept.

Column: media-1.xlsx-S9_Males_Only_DMRs-geneSymbol; media-1.xlsx-S14_Males_Only_Replication-geneSymbol; media-1.xlsx-S22_MalesOnly_DSvTD-geneSymbol
Caption: race/ethnicity, birthweight, gestational age, and age of blood collection were obtained from the CBP (**Supplemental Tables S1**)
Genes (1751): CHD1, CREB5, SHTN1, CPAMD8, SHISA6, ATP9A, RET, GPAT3, MYO10, MRPL27, CDYL2, WSCD1, NELL1, MS4A2, DEFB128, STK39, RIMKLA, EEIG2, ASAP1, CYTL1, PAX7, CADM2, UNCX, RNF180, CTSE, ZFHX3, ACO1, CMIP, PTP4A2, ADH1B, EML1, SLCO5A1, EIF2S2, ARHGAP15, AHI1, ATP6V0A4, MATN2, NOX4, NFYC, LYZL1, RFTN1, BICDL1, C2CD4B, PRMT2IP, CCNY, C8orf34, OPTC, ADCY5, KCNH8, LPAR3, MT1HL1, FAM171B, SRARP, LZTS1, KCNIP4, GDF2, NKAIN1, SNX19, SIGLEC11, EPHA2, TMEM182, ABLIM1, SEMG1, PLEKHH1, ROCK1, ALPK2, H2BC3, MYO1D, ALPL, COBL, USP31, THOC1, KAZN, ADAMTSL3, ZNF385C, DCAF4L2, MYZAP, TFDP3, OXCT1, BOC, MAFG, RCC2, RUNX1T1, TENM3, GSTA4, NEURL1B, NPTX2, PNLIPRP3, RIN2, GALNTL5, KCNU1, GET1-SH3BGR, IL17REL, GABBR2, TNFRSF17, GRM7, DAB1, ACER2, CELSR1, ERBB4, GRID1, PLCL1, KRT77, POTEB, VCX3B, SDHA, CDC20B, BCAS1, DPP4, GRPR, RBM10, PHACTR3, TNC, SDHAF3, MFHAS1, PRAP1, OR56A3, GJA1, PLPPR1, TMEM40, TMEM51, NLGN1, DDX18, GPHRB, STK32C, CCL20, AK5, ALDH1A3, TRIM2, SLC22A24, VPS13B, ESR1, PID1, DPT, POU6F2, OR10G6, WDR25, MAGEE1, TIAM1, NPS, PTPRM, THSD4, TMC7, KDM1B, TRMT9B, EYS, HTR2A, DNAAF11, MCF2L, PCDH1, OPCML, MAP4K4, XKR6, SFTPA2, ZNF281, PGLYRP2, TFEC, SBSN, NPAS2, NRP1, MINK1, BCAR1, AP1M1, DBN1, CATSPERE, ADGRB3, ANOS1, TVP23C-CDRT4, CCDC196, KCNMB4, OR5D18, OR4E1, GRIK2, EPB41L1, RFX3, TM4SF20, SATB1, VIT, TBL1XR1, WDR97, DRD2, C1orf94, MRPS23, BANK1, FAM135B, AUTS2, CDH17, KLF8, ASAP2, ZPLD1, EPS8, POMP, CABP7, DNER, ZAN, COL6A1, SV2B, NDST4, FYN, RYR2, SETBP1, CENPF, CFAP92, SREBF1, NTNG2, PRKN, FOCAD, CDH18, VWA3B, GREB1L, CBR4, C9orf72, BRINP1, ANXA10, OCM2, EPHB1, RYR3, C12orf42, ENTREP2, PTPRD, UNC80, KIAA1217, FAM131B, RBMS3, STRA6, RNF130, OR4E2, PXDNL, CTTNBP2, CCT8L2, IZUMO3, CERKL, COL18A1, EDN1, SPATA22, SH3BP2, RRBP1, AFF2, TGM3, CCSER2, MAPK10, CROCC2, USH2A, ATF7IP, STK10, RIGI, CRLF1, OOSP3, MRGPRD, FLVCR2, CACNA1E, LNPK, CPLX1, MUSK, CLVS2, NMU, NDST3, ADRB1, LARGE2, KCTD3, CDA, NDRG2, GSG1L, MPO, COL28A1, INSM2, ARHGAP24, MXRA8, CAPNS1, ABHD5, AADACL4, PRMT8, ADGRF5, CAAP1, TRPC6, BPNT2, ACSS3, ATP8B4, SLITRK1, SPINT4, DHRS7C, HYAL2, SUMF1, WFDC10B, GCFC2, LOC112267968, CPXCR1, NALCN, COXFA4, SPOCK3, PIWIL1, IQCM, WWC2, GLI2, LINGO1, CALD1, A1CF, VTCN1, RGS3, ANK2, INA, TNK1, CFAP221, PTPRF, CAMK1G, DIPK2A, MEIS2, ZNF232, FAT4, C10orf71, BCHE, MEGF10, TMC1, NEUROD4, SMIM41, SPMIP9, IGSF21, MTCL3, HTR1E, GLYATL2, FOXB2, MSR1, OR4D10, VMA22, BUB3, RADX, VAMP7, ISG20, PTPRS, POC5, COL8A1, HPSE2, TNNI1, SGMS2, ABCA1, LYG1, TRERF1, CCDC146, LDOC1, ZNF804B, ABO, CDK5RAP2, CFAP299, TSEN2, CDH10, MSH4, MAGEB2, WASF3, GABRG1, HDX, TTC12, CDH5, TRABD2B, UNC5C, CNKSR3, ARHGAP12, MC5R, FZD1, FZD7, CEP126, RTL6, ADARB2, TBL1X, DYM, PROM1, GUCA1C, MKRN1, EFHD2, CGA, ITM2A, FOXD4L5, SMARCA2, RNF115, SLIT2, ADGRL2, PI4KA, ANGPT1, CACNA1A, TYW2, TRIM64C, ASTN2, KIF2A, SLC24A4, ABAT, WDR88, EPHA3, GJA5, ASIC2, MAGEB16, TMEM63C, NLN, CNTNAP2, KLHL31, DEPDC1, PLXNA4, ARMCX2, FAM171A1, RGL1, RNLS, CALCB, DCX, KHDRBS2, RFX6, KRT71, MYO15A, VCAM1, GRIA4, CSTA, TMEM121, NFATC2, CCDC144A, AIRE, ITGAD, FGGY, TMPRSS7, VPS53, RASD2, PTPN1, GOLGA8A, PRKD1, STC1, MYORG, NNT, TENM4, NRCAM, C7orf57, GATA6, PDGFA, TRPC7, CFHR4, B3GALNT2, SLC35F3, HCN4, DAAM2, PKHD1, GADD45A, PPP1R2B, WNT5B, RPS6KA2, ZNF536, NOS1, PATJ, ASB8, CD180, RNF150, PLAAT1, TMEM150B, CACNA1C, CAMTA1, MED30, JMJD6, RXFP1, SERPINB6, VSTM2A, MDGA2, SPPL2B, PNMA8A, CARD6, TMTC2, COL22A1, BACH2, VNN1, BLTP3A, TFAP2C, GSE1, NDNF, LOX, ASS1, RAE1, PLPP3, EML6, SEPTIN10, CEP170B, DLG2, SORBS2, CCDC6, CD28, FIGNL2, CYP2C18, N4BP2L2, CNIH3, TNNI3, STOX2, SORCS1, CDX4, CAVIN4, FUNDC1, FZD2, PTPRT, GNB4, RGS7, STK32A, ZNRF3, MSH2, FGR, KCNB2, PTPRJ, KLHL26, FBRSL1, ADCY2, MARCHF1, TENM2, ARC, DSCAM, ACOT11, C4orf33, HTR3A, H2BC8, LBH, DKK2, MRPS24, RAB3C, TUSC3, CUEDC1, PDZD2, HSPG2, SCN11A, CHIA, DIP2C, ARSG, OXR1, TK1, DOCK9, ATRNL1, SLC35D3, MAD1L1, TMEM200C, FGF14, CAPN8, MME, FHIT, MYO16, EPAS1, HAAO, LRRC4C, ZNF527, LMO1, ELK3, EIF2AK4, BCL2L1, MPZL3, CHN1, FOXD2, ANXA2, PUM2, PHLDA3, SLCO2A1, TASOR, CST7, CCSER1, ANKRD50, RBP3, UNC13C, OR11H12, SLC30A8, TPD52L3, ODAD2, OGFRL1, CPN1, IFT27, SCAMP5, PLCL2, CREG2, ACY3, ST8SIA3, PIEZO2, PABPC4L, SASH1, IBA57, CD5L, C6orf58, CRMP1, LRRC3B, FRMPD4, PDE4D, PXT1, HCN1, FTCDNL1, UBE2D3, ADAMTS18, FAM174B, PREX1, CWH43, PRKG2, HDAC9, TBC1D22A, GPATCH2L, SH3KBP1, TASL, OR5AK2, TAFA5, HS6ST1, JAK2, ARHGAP32, SPEG, ACTL7B, MN1, TPGS1, MBIP, CDH7, STEAP4, SV2C, TOM1L1, LAMA3, GYPC, DUSP19, MAT2B, TPTE, ZNF462, SPINK4, PLA2G5, AGBL4, FMR1NB, PKIB, MYH14, COL26A1, TAS2R1, SGCZ, RUNDC3B, PRKG1, CIMIP6, ABCG8, DNMT3A, SHROOM4, MAST4, CCDC73, LYPD6, EPHB2, TACSTD2, PROC, HRH2, ATP5MC3, ROR2, PALS2, DOCK1, ZNF732, TP53AIP1, PTPRQ, UBE2E1, CFAP61, CECR2, NCR2, PRSS38, NEK6, CTNNA3, HOMER1, RGS22, SIMC1, SLCO1A2, KCNQ1, EBF4, ATP8A2, CNTNAP4, RUFY1, NDUFS4, YIPF7, FIGN, PMAIP1, CSRNP3, CNGB1, SNCAIP, BNIP3L, NPNT, NAA30, EPHX4, NKAIN3, DKK3, CDH12, LRFN5, RAB34, DDX10, IGF1R, TRHDE, PLXNA2, GNPDA2, ATP2B4, GPM6B, LCN9, ULK2, GRIP1, ADRB3, IRS4, SRGAP1, CXCR4, VAV2, KRT82, OSBPL10, CPNE7, UBE2NL, CBY2, ALDH1L1, CACNG3, PLEKHG4B, SCARB1, MMP26, DUSP4, SYNJ2BP-COX16, NEDD4, MAF, GRIK3, UBR4, CYP17A1, ACVR1, SRRM4, CD24, COL23A1, DNAH7, TLE1, RAP1GAP2, GRB14, LY6K, MEGF6, LITAF, TLR5, TPRG1, SNTB1, DENND2A, TECRL, SULT1E1, PAX5, OR9Q1, KCNH5, RGS17, ANKRD30A, KLRG1, SULF2, RARB, PABPC5, CEP164, ACOXL, DLK1, TG, YES1, OTOF, STARD3, SCN3B, ADAMTS3, SYT14, TAS1R2, PPFIA2, SYT9, BTBD3, HEYL, SND1, TMEM163, KIAA1549L, CSMD1, WDR72, HMHB1, COL5A1, ST6GALNAC5, NTRK3, RAB38, DPRX, SNX24, IGSF3, GPC5, IRF4, MARCO, COX7B2, ADAMTS16, INPP5A, CDH9, WDR64, MYO1B, MAFB, SCIN, ADAMTSL1, NPY1R, BNC1, EIF2B2, NRG3, ESRRB, SLC45A1, GSTP1, MSRA, AMOT, EHD1, TNFRSF10C, FAM9C, DNAH9, SMIM23, RAB37, LMBRD1, HIVEP3, OSBPL11, EGFL7, FGL1, PCCA, DGKG, ANO9, SFRP1, SEPTIN5, ARHGEF28, ROBO2, FLRT2, TMEM132C, CHN2, ST3GAL2, MILR1, GBA3, KIF16B, MSI2, DCLK1, PCP4, GLI3, AKAP6, SPIC, BTBD9, ZCWPW2, CDC14C, KCTD8, GNAZ, RASSF1, PNLIPRP2, TFPI, GRAMD4, NLRP3, ABLIM3, KCNMA1, ECEL1, CCER1, UTP25, PLA2G4D, FHL5, LAMC1, CYP4F22, LDB2, NTM, PAPSS2, SPZ1, PHOX2B, CBLN2, NFASC, CDH19, SMC1B, LDLRAD3, MORN1, KCTD15, LSP1, GABRA2, FOXP4, CCND3, LRP1B, CAPN13, DPYSL2, SLC25A26, ROR1, SMAD2, XRCC4, MOBP, ZNF704, CLCN2, CDKN2C, ZBTB7B, BARX2, PRKCE, SUPT3H, SEPTIN6, TNFSF4, NPAS3, ZNF618, ACSM3, PTEN, METTL15, NXPH2, VCAN, CXXC5, NT5C1B, MACROD2, MGAT4D, SMAD6, SLC5A7, DIAPH3, NCKAP5, EFNB1, MEI1, LGALS3, ADAMTS6, EMP1, MBNL3, NRXN3, SOWAHD, MINDY3, TP63, VAC14, SPAM1, LRMDA, MYO1H, OMA1, AFF3, CNTN3, GCNT4, ATXN7L3B, ADAP1, DDC, EMILIN2, VIPR2, KCNQ5, UST, PGCKA1, EPHA6, SYN2, SRGAP3, APEH, PLCXD2, RASL11A, TRPM2, KIF1B, PCLO, CDCP1, MAS1, RPS10-NUDT3, GPR142, EMB, SEMA5B, PRLHR, CARD11, LOC112268044, PPP1R16B, ACTR3B, CDH3, MAP10, IGSF5, DTD1, PCDHGA12, NR5A2, DNMT1, GLDC, MRTFB, UNC5CL, MESP2, STAC, DMGDH, XKR4, ADAMTS12, FAT1, KCNT2, CFAP161, FRAS1, LECT2, RIMBP2, NEGR1, TXNRD1, IL2RA, RALGAPA1, CDHR3, DCDC1, MCF2L2, MICALL2, SEMA4F, LRCH4, ZSCAN25, GPBP1, PEX5L, NRK, CRIPTO3, LRCH3, KRT28, PAH, RXRA, ERRFI1, PPP2R2C, TRAPPC9, RPL28, DOK4, ASTN1, KHDRBS3, PFKP, PDE9A, MAP2, VCX3A, KIZ, DCAF6, VSX1, MARCHF11, MSL3, HSD17B11, GAS7, APBB2, HHAT, CDC42EP4, EXOC4, PTPRN2, GALNT13, RNF152, IL34, ACTA1, CRYZL2P-SEC16B, COPRS, CCDC8, PCDH15, CSMD3, KLF18, CHD5, POU2AF1, GABRG2, ZFP36L1, HDAC8, FMNL2, GCA, WSCD2, TMEM132B, JAKMIP1, ZNF423, OTOL1, THNSL2, CADPS2, ANKRD62, NRSN1, PDE1C, CCAR2, UNC13B, UCP3, IL1RAPL2, POM121L12, HNRNPD, PTPRC, SMURF1, CDH8, NOS2, ZFP90, DACT1, KLHDC7B, ZRANB3, ESRP1, SMCO4, FMN1, SLC34A2, PPP6R3, MATN4, GPR158, ENTPD4, SLC9C1, NOC4L, DCDC2, OTOS, GABRB2, MYT1L, OR13F1, TMEM52B, FAM107B, ZDHHC19, ZBTB2, KRT84, SPP2, DNAH2, CENPVL3, PLD5, GULP1, PRKCA, VGLL3, UBE2E2, CD300E, AMPH, PRRC2C, RIMS2, GRIN2B, INSR, ZNF608, AHSP, BTRC, CWC22, MMS22L, SUCLA2, HACD1, SPATA18, GRIN2A, HYDIN, PMCH, NLRP11, IDS, CNTN5, CUX2, MCTP2, SPINK2, GHR, ACBD6, KIAA1671, CHD6, GGTLC1, TIMD4, ELFN2, BIN1, ST18, ADCY1, COL4A6, KLK2, OSTF1, BANF2, MYO18B, C4orf50, KDM2B, EDN3, CDKAL1, ESX1, LGSN, TMEM204, MFAP3, ASB15, ACKR3, CDH22, EYA1, GALNT8, CD163, FHOD3, TACC2, OAT, FAM180A, TCF4, CA12, KCNV1, PTP4A1, SPAG9, KRT32, SACK1B, NAALADL2, CDCA4, HEPH, MGAT5, ASB18, DOCK8, DOK6, LIN9, SDC3, CCDC148, FBH1, ANP32A, SNAP91, ARID5B, TXNL1, TAFA1, SBF2, HPRT1, SRC, PCDH11Y, ZC3H7B, SPATC1, EBF2, FGD2, SH3PXD2A, FAM13C, DTNA, ARFGAP1, FOXJ3, AGT, PLXDC2, ABTB2, TNIP3, ATP2C2, TSNARE1, SHANK2, MTCL1, OR8U3, KANK4, PCSK5, MOCOS, MTMR1, KCTD16, ZNF577, EYA2, ANKRD33, PDE3A, COL27A1, SIPA1L1, CACUL1, PLEKHA1, PLEKHG1, PTGIS, TBX15, ANKRD44, OR2B6, MED4, PPM1L, GRAMD1A, GNAS, ABCG1, KRT25, ERICH1, CNTN4, RNF220, NBEA, BNIP2, PPIF, MGAM, RRAGB, RYBP, SIPA1L2, PHF24, CTNNA2, GALNT15, KLF10, HS3ST4, FSTL5, TMEM117, FTO, SORCS2, DCAF1, C2CD4C, DNAH5, NTRK2, ADAMTS4, RHOJ, NTNG1, FMN2, PBX1, SPATA31E1, UTS2, FASLG, COL5A2, OR1D4, ARMC2, ZNF385D, ADAMTS5, ZMAT1, NOM1, PHF21B, COG6, ITSN2, ANO2, BTG4, FGF16, SCML2, KCNJ15, ARNT2, THSD7B, TINAGL1, SEMA6D, ETV5, TRIML2, RBFOX1, MATN3, CACNA2D1, TTR, FRMD4A, PRDM8, FBXL7, HECW2, HGD, DMD, VAV1, ACSL3, HAPLN1, UTS2R, ETS1, LPAR1, FAM240B, RNF125, DLG3, DYNC1I1, EIF3H, TMPRSS15, PCDH10, KLHL25, DDR2, PCDH7, CEMIP, EFNA5, TMEM135, CDK5, FARP1, TEX11, PPP4R2, LRRC1, BPI, TNRC6A, ZNF716, ADAMTS9, IQSEC1, CARD14, SLC16A9, JHY, RASGEF1B, UNC93A, NXNL2, NFIB, CT83, TRPS1, SIAH3, SEMA3A, NPBWR1, EPDR1, TMEM170B, CFAP410, SLC26A7, FARS2, TRAK1, CLTCL1, NRXN1, PALM2AKAP2, SNX33, AFAP1L1, SMS, LARGE1, PHACTR1, KIF1A, IGFBP1, IGSF10, PRKCB, PDE8B, RPGRIP1, TOX2, SPON1, IL1RAP, DRGX, CIROZ, SHC3, FGD3, TRIM49B, SEL1L2, RIT2, CDH2, LOC102723475, BMP6, FRMD3, MGAT4C, STPG2, NANOS1, TMEM232, ENPEP, XPO1, TXK, SPATA6L, PRICKLE2, IRX6, GRIA1, TCF7L2, CACNA2D4, DNAI7, PTPN13, EGFLAM, PPL, BCL2, ARHGEF3, BBS9, SNX25, DDX60L, SCUBE1, UCMA, RXRG, TEAD2, RAP1GDS1, XDH, PIWIL2, DCHS2, ANKMY1, ZWINT, SLC16A10, KLHL14, KLC4, GATA4, SCEL, KCND2, SLC4A4, GPR143, TCERG1, SP6, SH3GLB2, DUSP10, SLC27A6, CRB1, ST14, DOK5, BMP7, FIRRM, SLC4A7, IL31RA, LOC112267992, GHRHR, CAMK2B, RRAGC, CRBN, ALK, BDKRB2, SDC1, NOL11, XYLT1, KIF5C, EDAR, OPRM1, ZDHHC2, KCNA7, TP53I11, ERI2, SCNN1B, KLHL32, TCERG1L, NALF1, LINGO2, THAP12, MTA3, HSD3B1, PTPRZ1, GCNT3, RIN3, MC3R, APP, OTOA, DISC1, SLC14A2, AGBL1, ZXDA, TSGA10, ACVR2B, SNX7, OR52W1, ZNF43, INHBA, DCDC2C, RSPO2, SNTG1, DMRT2, SETX, SHISA9, MARK1, BCL11A, BRINP3, CDH4, IL1RAPL1, TOP1, CXCL12, GPHN, LAMA1, FOXN3, ILDR2, LPO, NCAM2, GHITM, RNF213, SLC9D1, PRR16, ADGRL4, MAPK8IP3, SRGN, NTRK1, FHL1, RAB11FIP4, CUX1, STT3B, TMEM8B, ZNF479, NLRX1, TRIM49C, ABCA13, ADCYAP1R1, CYP19A1, RXFP2, AR, GALNT17, NLRP12, MCTS1, PCDHGB1, TBC1D5, MAP3K13, ZC4H2, IL2, NXPE2, ADAMTS2, KCNJ18, KRTAP8-1, EVA1A, FXYD6-FXYD2, SPANXN4, NPFFR2, CERS3, LRRC59, ZMYM2, ZBTB8A, OR11H1, SOX5, CLDN23, USH1G, NFIA, YTHDC2, NEURL3, CNDP1, STK3, MEF2A, GPR149, COX5B, ULK4, ZC3H18, PLCB1, TMEM14C, CWC15, CBLIF, PRIM2, TRAM1L1, ACVR2A, NCALD, KLHL36, TGFB2, ZNF836, SESN2, TAF9B, LRRC4B, TRIOBP, CDK14, CEP112, MAP3K15, MS4A18, DOCK5, TMEM215, RAD51B, C1orf21, SAMD5, PAPPA2, AGAP1, SLC29A1, ZSWIM2, KRT7, SPATA31C2, ADAMTS13, RBFOX3, COL4A4, ASGR2, HSPA12A, MARS2, FAT3, CGNL1, ERCC4, ANK3, WNT4, IZUMO1R, TRIO, RAD23B, MECOM, ARHGEF38, LUZP2, AP1S1, GRM8, ZNF521, RBL2, KCNAB1, WDFY3, IRAK2, OR1M1, HS6ST2, KCNA2, SLC22A11, OPN3, PARVA, PDE4B, COLEC12, PAK5, CLMN, CHD7, AGXT, MIPOL1, PDGFRA, PRELID2, KLHL4, LRFN2, AKAP4, LRRC36, DEGS2, OR1C1, ZNF664-RFLNA, STON1-GTF2A1L, OR2M3, CLDN10, WWC1, CLXN, FRMD4B, RALBP1, PFKL, STATH, PIP5K1B, CNTNAP5, MAGI2, AKAP13, MS4A8, ELMO1, JPH1, KLHL42, FCGBP, CMTM8, OR11H6, KLHL2, EHD2, LOC107987235, DNAJC5, TRDN, FBXO4, FYB2, CRIPTO, DGKB, TNKS, TPK1, NOVA1, XRCC2, CYTH4, PDGFD, WWOX, FABP5, TEAD3, KCNS3, FLT1, RHCE, PBX3, H2AC16, CD1A, KIF4B, FIBIN, IGSF6, RPAP3, DCC, TMIGD1, SECTM1, FBLN1, DFFB, ZIC3, SSX1, KRABD4, MUC12, STIMATE-MUSTN1, KIRREL3, GLB1L3, NYAP2, RNF126, MROH5, IL36G, SETD7, GRTP1, MYOF, MYRIP, PPP1R3A, CDH11, PARD3, SGIP1, MTNR1B, GTSF1L, SEMA5A, PIK3AP1, GPATCH2, RRAD, KLF4, KIAA0408, ADRB2, ADGRL3, NAV2, PCNX2, SPRY2, PDZRN3, TSHZ2, CHRNB4, NAP1L3, CDHR2, PLAGL1, RCAN2, RPH3A, NLRP8, PITPNC1, DIAPH2, SPSB4, RFTN2, TTLL9, ABI3BP, ALG10, FLYWCH1, KATNAL2, CACNA1H, DBH, EMCN, ARHGAP17, PRDM15, PSMG1, CCDC178, VGLL4, GOLGA8S, BRWD3, MAP3K7, PRDM9, GOLGA6C, PRDM16, RGSL1, KCNH7, SPANXN1, TACR3, DPP10, CDH23, SDK2, ERGIC1, CACNA2D3, CNOT6, GRHL3, CCDC62, SPATA13, CD8B2, ATP8B1, EGR4, TCF12, ETV6, MTMR7, GP2, HTRA1, NELL2, SSX5, C6orf89, DHRS2, CXXC4, MAG, ADTRP, ROBO1, PCDH19, APC2, KCNK9, CFAP54, TMEM132D, SDK1, MON1B, GMDS, CCDC163, CPNE4, CCDC149, FAM50B, NWD1, SLITRK6, TEAD1, CARD18, ANKS1B, CTNND2, DPM1, GPR55, MOGAT1, CLSTN2, PTPRG, LOC102724207, MAOB, DNAH1, PROM2, SMOC2, GSG1L2, RHPN2, UNC5B, MPPED1, MDGA1, RTN4R, CMTM5, HTR1A, SPMIP3, ATP8A1, HTATIP2, GPR176, NLRC5, PGR, CYP2B6, OR4D6, GNB1, ALCAM, EBF1

Column: media-1.xlsx-S10_Sensitivity_Males_Only_DMR-ENSEMBL
Caption: race/ethnicity, birthweight, gestational age, and age of blood collection were obtained from the CBP (**Supplemental Tables S1**)
Genes (1312): ADGRL3, B4GALT5, CPXM2, LAMA1, NFATC2, BNIP3L, RFTN1, CD180, DDO, CNIH3, PRDM8, OSTN, LRP1B, ADCY2, LRP3, MMP17, RNF19A, COL13A1, FAM193A, NHSL1, MAGI2, KRTAP11-1, DTNA, BNC2, FERMT1, CELF1, PATJ, AGBL1, RFX3, TIGAR, NLGN1, PDZRN3, FBXO4, TNS4, TMEM135, CMTM8, ALX4, CACNA2D3, CEP128, OR9Q1, VRK2, LMBRD1, KHDRBS2, ZFHX3, MCM9, ALK, RAI14, DDX60L, ANKRD55, NDUFS7, PNOC, CYTL1, TNFRSF17, OR13C5, FLT3, LSAMP, DUSP21, TCF12, ITPRID1, RAB25, EGFL6, LRFN5, CD247, TACSTD2, ZNF804A, CDC42BPB, POTEA, SLITRK1, ADAM12, BDKRB2, SYT9, ZBTB2, HCRTR2, CARHSP1, XYLT1, HTT, EYS, TCTN1, SLCO1A2, MSI2, DMRTB1, BUB3, FIGNL2, GNG7, KCNK9, SCUBE1, TCERG1L, TMPO, ROBO2, FGF3, NAALADL2, SLC2A9, ZNF462, SYVN1, FGR, NOC4L, CXCR4, SLAMF8, WASF2, ROBO1, ADA2, UTS2, GRIK2, ADGRG2, ENTREP2, KRT32, HELZ2, ZNF85, ANTXR2, THRB, CDK14, DPP10, HTATIP2, KCNG1, NTRK3, MYOF, IDS, MTA3, CRLF1, CLIP4, SGCZ, BCL2L1, LRFN2, KCND2, AFF2, ZNF629, FZD7, AHI1, PRDM14, UNC5C, PXDNL, OR52W1, HHLA2, QSOX2, KRT71, ADAM23, ROR1, SLIT3, GPR55, SPART, SH3D19, VAV3, SULF2, SH3GLB2, CTXND1, DIS3L2, TGM3, PRKCI, EVI5L, LUZP2, PPP4R2, KLHL32, IBA57, YWHAG, MSH2, MDGA2, ACVR1, SUMF1, EGFLAM, GYPC, CUX2, EGR3, SPICE1, CCSER2, TGIF2LX, ADAP1, OLAH, PIWIL1, CFAP43, HMX1, CBLN2, PBX3, DNAI3, NSUN7, NEURL3, DHRS7C, PHACTR3, TMPRSS7, PLXDC2, CTNND2, CASP8, PCDH11Y, SLCO4C1, INSYN1, ACTL7B, OR10P1, ADAM29, PPP1R17, NOXO1, FAM178B, ZMIZ1, PFKP, MTMR8, MAGED2, RIPPLY3, FHL1, HSD17B11, COX18, CNBD1, KCTD16, PDZD8, ERC2, ARHGEF4, HCN1, NPY1R, CAMTA1, CHRDL1, AXL, FAM163A, FIGN, RFTN2, CHD5, SH3TC1, IYD, KCNG2, PTPRJ, OR4A47, COL6A3, TVP23C-CDRT4, KRT72, F9, HHEX, ARHGAP17, CATSPERE, SATB1, SLC12A8, CMIP, DCDC2C, OR5D18, ALDH1L2, GJE1, SND1, TMEM63C, DNAH6, THSD7B, DGCR2, ATPSCKMT, IL2RA, OR1C1, TPK1, NPAS3, GPR101, POU2AF2, PACSIN3, ZNF716, SGPP2, TBX15, MT1HL1, FOXI3, FRMPD4, PACRG, CD9, PPP1R12C, ENTPD1, TECRL, MALRD1, SC5D, ENPP7, EML1, ABLIM1, CDH10, LIMCH1, GSTA2, KCNT2, HAUS7, CMTM5, G6PD, PRR16, SEMA4A, RAD51B, SCARB1, TRIOBP, AHSP, ZNF280C, SARDH, BCL2, YIPF7, UNCX, EGFR, UNC93A, GCGR, RAB38, LNPK, UBR4, ATP2B4, REG3G, KSR2, DICER1, CUX1, SCN8A, PDGFRA, ADGRF1, SOX5, VSX1, EHD1, FAAH2, TMTC1, GRID2, PGCKA1, ACOT11, SACK1B, CFAP61, RAP1GDS1, LRRC4B, GABRG1, RBFOX1, PKNOX2, FOXJ2, SLC25A53, EIF2S2, FXYD6-FXYD2, RNF213, BCL11B, SRRM4, PCSK5, KCNH5, PIP4K2A, RBP3, ZNF385D, GPC6, BAHCC1, TOMM7, IVL, OR5H6, DNAH5, SLC51B, MAP3K7, TLR5, NEK6, CYBB, AGXT, ZWINT, TF, CACNA2D4, TNR, HSPA4, ETV6, CACNA1A, TMEM183A, MPO, XPNPEP2, CSMD1, MYO18B, ERBB4, BCKDHA, TLR7, DYNC1I1, GALNT8, TSGA10, LYPD6, OPCML, ZDHHC2, MYBPC2, VPS13B, CRIM1, ARPP21, CARD14, PLPP3, BCAR1, TMEM132D, MBNL3, TCF7L2, KDM6A, TENM1, SPATA7, LHX8, PNLIPRP2, VAV2, PPIF, GPC5, SEMA5B, UGCG, IZUMO2, OR5AK2, TNIP1, SPAG16, PTPRA, RHPN2, TRPS1, FAM13C, ADGRL4, CDH9, BICDL1, PCDH11X, LRRC8A, BTNL9, PIEZO2, PDGFA, KLHL26, GRTP1, CSRNP3, FARP1, WBP2NL, FAM107B, CYP17A1, RYR3, ALPL, DSCAML1, DAAM2, BICC1, RNFT2, DRGX, GPR139, ATP5MC3, IRF4, BRINP1, KCNIP4, CD28, TMEM52B, CXCL12, SUPT3H, OR11H12, MOBP, MAP3K13, KCNS3, DPYSL2, AMOTL1, PGK1, FMN1, NCOA1, DKK2, LMNA, PREX1, HS6ST2, ZC4H2, COL18A1, ETF1, ADCY5, TASOR2, SGCD, SMIM10L2A, CARD11, PRKN, RCOR2, NRP2, ARHGEF10L, ZNF385A, MYOZ3, NPHS1, MAP2K1, TRIM48, ZBTB40, IL36R, CMYA5, FIBIN, SHTN1, COL5A1, SPRED1, NEUROD4, PFN2, OR5H15, TMEM108, TENM3, FSTL5, STAT3, SPIC, FILIP1, RXFP2, B3GALNT2, STK32B, ANKMY1, COL22A1, BTD, C7orf57, THNSL2, GRIN2A, CABP7, IL1RAPL2, UBE2O, RGPD3, WNT5B, ANK1, PHF3, MECOM, FAM9A, PTPRT, SOX14, SPIN3, MAP3K21, PCLO, SLC9D1, CSMD3, ATG16L1, NF2, PPBP, BHLHE23, UPK3A, MPPED2, FAM163B, ZNF704, SMAD9, USP12, PRDM9, ZMYND15, C4orf50, MBL2, NALF1, CCDC73, ATG4C, PTPRS, ADARB2, PAWR, ZNF536, EDAR, CEBPA, RRBP1, APLP2, RXRA, MID1, HGD, ZNF232, PRLHR, AKAP4, HDAC4, PLEKHG1, ZNRF3, JMJD6, UTY, NUFIP1, PTPRD, TAFA4, NXPH2, RCC2, ERICH1, TMEM131L, GSG1L2, MAEA, EML6, MCTS1, PGLYRP4, CTNNA2, EIF2B2, GSG1L, GRIK3, FBLN1, YTHDC2, LRRC3B, NNT, OSBPL10, MNDA, SPATA31A5, TRIM2, TSHZ2, EP400, GHITM, CFAP161, DOK5, ATF7IP, ABI3BP, NOS2, CHRNA4, PRSS56, MATN2, EIF3H, TTC6, ACO1, POU6F2, ARHGAP12, KBTBD2, SMTNL2, SEMA3A, TK1, PRAG1, FRMD4A, CDCP1, STON1-GTF2A1L, TAFA5, ZNF534, RAE1, HABP2, CSNK1G1, PKIB, RRAD, FSTL4, GRAP2, CCNY, DTD1, TONSL, CCDC8, SLC26A7, KLHL36, GPBP1, ACOXL, TEX11, RPTOR, MYH8, HSPA12A, STAG2, ADTRP, NRXN3, MYO10, MACROD2, KIF2A, BAZ1A, TENM2, KIAA1549, PAX5, WDR25, FBXO2, HTR2C, VNN1, GREB1, PYY, PALLD, PABPC5, GNA11, CD8B, FBXW7, CPE, FAT1, DOCK1, GNB1, PDE10A, MRPS22, IRF2, NUDT19, DMRT1, ADAM22, BBS9, ADGRL1, ZNG1E, MYRFL, RBMXL2, SORCS2, NRCAM, RAB34, MYORG, MICALL2, OAT, CSNK1G3, AKR1C4, GPD2, TRAPPC9, SBK2, LOC400499, ANKRD63, RASAL2, CADM2, HS1BP3, UNC13C, ACTA1, LRRC4C, NCALD, CPXCR1, KLHL25, LONRF3, GABRB2, WWOX, SP3, RBPMS, TSPY10, C1QB, RHOH, POTEG, NCOR2, PTGS1, GPM6A, SI, CFAP92, OR1M1, UGT2B28, DUSP19, DMD, OPTN, LAMC1, GCFC2, SLC35F5, PHYHIPL, OCM2, ETV4, STARD13, LETM1, APBB2, CIMIP6, EDA2R, ADAMTS16, APC2, CACNA1C, VIPR2, BANK1, RIMS2, HHAT, VAC14, C6orf89, STX3, PLS3, COL4A6, ADAMTS4, PTPN21, TRDN, SLITRK2, NFKBIE, GSTA4, RAD50, VPS13D, TP53I11, TMPRSS12, EPHA6, OR4D10, ADGRV1, LYG1, AP5S1, KCNH8, ARPIN-AP3S2, AHRR, SHISA6, COX7B2, NACC2, SLC5A1, RFPL2, TMC7, SFTPA2, RUNDC3B, DCLK1, PRDM1, SATL1, GRB2, MRC2, FBXO31, B3GNT7, CISH, NELFB, FGF12, TOGARAM2, ITGAD, HAPLN1, ZNF596, A4GALT, DPP4, SERPING1, FLVCR2, ZCWPW2, COL4A1, HRH2, TASL, ANXA10, NLRP8, ANKRD33, OR11H6, KIAA0930, ST8SIA5, TPTE, IQCM, TEAD3, NPR2, SRSF4, DUSP4, PRRC2B, NDUFAF6, WDFY4, PRLR, SEPTIN11, RAPGEF5, NDNF, CYP2E1, TFAP2B, MON1B, BTRC, XRCC4, SLC1A3, ZMYM1, HDAC8, CCDC59, TMEM132C, EXOC4, CFTR, KLF8, SV2C, NKAIN1, PLXNA2, HGSNAT, CDH12, GATA5, ZRANB3, FOXK1, RAB3C, SCN3B, SMO, CCZ1B, NLGN4Y, EPAS1, ZHX3, LDLRAD3, TNFSF4, TBC1D1, NOSIP, EFNB1, GAD2, ADAMTS18, PTPRG, TLR6, RAB40AL, KCNV1, SLC22A23, ADHFE1, CENPF, AMPH, KCNJ2, ADH1B, RALGPS1, ELMO1, DCAF1, PTGS2, GP2, PCDH10, GLIPR2, YES1, MCMDC2, CEP112, TTC7B, RPS4Y1, FYCO1, NCR2, KCNIP3, SPATA6L, GAGE10, FUNDC1, TSPAN4, B3GAT1, FBN2, MPP7, CBY2, PRDM15, XPO1, ANKRD62, ARHGEF38, SLC22A11, VMA22, FBRSL1, ANO3, SIPA1L2, ASTN2, SLC7A11, USP35, SASH1, EPHB2, ADAMTS6, FABP4, OR4D6, MCUR1, STK32C, CEP170B, GRIN2B, IL17RE, FOSL2, OPRM1, LRRFIP1, AKR1B10, FLT1, SPOCK2, TRPM3, SPEG, MORF4L1, SPANXN4, CNGA2, HMCN1, GPC4, ELK3, CPNE4, IGF1R, DCDC2, GADD45A, SMARCA2, KIZ, ZNF44, FOXL1, ANKS1A, LINGO2, PCDH15, DNAH2, ELFN1, DEFB135, RPS6KC1, TXNL1, RNF157, TBC1D16, RASSF3, CDH1, KHDC1, ENOX2, NXPE2, CBFA2T3, KRT7, RUNX3, RHCG, GMDS, WDR72, HSD17B4, ZMYM2, RGSL1, ERI2, TSNARE1, NTRK2, GABRA5, AUTS2, TIAM1, KIF5C, TMEM44, HYDIN, PAK3, SLC16A7, NDST3, KLHL13, SAMD11, ITGA2, OTOA, SLC12A6, VAPA, GALNT10, RPL39L, CLSTN3, FASLG, BRINP3, EMB, CCT8L2, RUFY1, GPR143, EHBP1L1, SPATA31E1, FAM153A, GDF7, HSF2, RPS6KA6, DOK6, CPPED1, ANKRD30A, MGST1, EFNA5, MCEE, SLC4A7, SELENOK, SMARCC1, MCF2, EMP1, RGS6, LAMP2, PGM2, DIDO1, CREB5, MB21D2, TDRD15, C11orf87, AGAP1, SERPINB6, PLA2G12B, RAD23B, ZC3H12A, ARHGAP10, CDH3, ZNF385B, TMED10, TMEM170B, CHMP4B, ZNF608, TEAD2, FZD1, FOXL3, FAM50B, FGF13, GCNT4, SHISA9, GLDC, OR1D4, PLEKHF1, VWA3B, MAT2B, CROT, TFAP2C, CLCN2, GALNTL6, RCOR3, NRG1, EPC2, METTL22, C16orf82, EEIG1, CNTN5, PLCL1, ATP2C2, FANCC, DLK1, B3GLCT, IQCJ-SCHIP1, AKAP6, SCRN3, ZNF521, NPTX2, TACC2, LRRC20, CPM, CNTN3, ACCS, BCAS3, DNAJB13, MAPK10, ASH2L, CAMK2A, OR2B6, SORBS2, CCL20, BNIP3, THSD4, MCF2L2, EBF4, SAYSD1, BCHE, BMP7, VSTM2A, DIAPH2, RIN3, AKAP13, MYL10, CNTNAP5, ANKRD60, GJA5, MYO1H, TRPC5, LMX1B, SDC3, PDGFB, DNAH9, OPHN1, PARD3, OR10G6, UBLCP1, DPF1, CGNL1, SEMA3E, DNTT, ZNF385C, MEIS2, PLRG1, SERPINB2, GBA3, SBSN, CCDC85C, ALPG, GRAMD1A, C2CD4C, ADRB1, PLEKHA1, KCNT1, LRATD1, NELL1, CYYR1, TAF9B, RIMBP2, PLA2G4D, WDR26, SPATA22, GRIA3, GNMT, PABPC4L, NRG3, USH1G, SKI, DCC, CDH8, FAM131B, IFITM1, ATP9A, EPHA3, LAMB4, ZNF735, CDYL2, NAP1L3, RFX6, ESYT2, TMEM278, PLCXD3, ARL6IP1, CSF2RB, CCDC7, TMPRSS15, CX3CL1, UBE2E2, LARGE1, TUBB6, VAMP7, ALKAL1, SLC12A1, OGDHL, SMOC1, GAS6, GABRG3, FAM133A, TMTC2, ARFGAP3, SETX, MSR1, FOXN3, STAG1, CCDC6, MOB3B, TPGS1, FAM180A, EBF2, SWT1, SEMA5A, ATF7, TRPC6, PAH, ZMAT5, CMKLR1, FAM3D, OPTC, CRIPTO, MFAP5, GNG13, ST18, RND1, DZIP1L, CCDC62, DUSP6, RAI2, GALNT17, ANOS1, SLC24A3, GCA, MAS1, RALYL, CTBP2, PRKCA, PMAIP1, ABCB7, TAPBPL, LMO1, PTPRN2, H2AC16, TP73, COL19A1, ALG10, UBE2NL, ZDHHC19, CERS3, HECTD2, DNAH1, SVIL, CPNE8, RPH3A, NOX4, LMTK1, CAAP1, PARVA, MFHAS1, PROC, SPRY3, RSPO2, CACNA2D1, CCN4, MUC12, CRMP1, NTNG2, ZP2, PPFIA2, KIF1B, PHF14, MGAT4D, FBXO27, KCNAB2, ATCAY, CACNA1I, MIB2, PPP1R3A, SLCO2B1, ADGRD1, SPRY4, SPANXN1, CROCC, DUSP22, CDH18, RBM38, PALM2AKAP2, ITSN2, ROR2, CD300LF, PANX2, SPON1, SPINK2, SDK2, MGAT4C, SATB2, SHC3, SERPINA3, RYR2, EMC2, LRRC8D, SLC52A3, DNAI2, KIF13B, LAMA3, CLRN2, KLHL29, LRMDA, LARS2, ONECUT2, FERD3L, DYM, DPP6, SLITRK6, ACOX3, EVC2, FMNL2, DAB1, RASSF1, XDH, LDB2, SFXN2, ORC5, CCSER1, ACE2, SAMD12, KCNJ18, IGFBP1, DOCK3, KLHDC7B, HOXC5, OR4C46, ATG10, DDX10, CRTAC1, MYT1L, HEYL, DCDC1, USH1C, IGSF10, CDC42EP4, KCNJ3, SMIM13, GRM8, ARK2C, CFAP54, CRTC1, NRXN1, IL1RAPL1, SLC6A18, FYB1, TXK, CDH22, PTCH1, LAMP3, NFIB, EFHC2, STC1, CPNE2, VCX3A, SYNGR1, CD300E, MYZAP, LSP1, CLEC2L, ARHGAP44, TCEAL9, ARHGAP42, CROCC2, DLGAP1, WDR97, CHD9NB, DYSF, AFDN, TGIF1, RTL6, PXDN, IGFL1, SMYD3, AGMO, LARGE2, TMEM47, ZEB2, FAIM2, TMEM89, IL2, KCNC1, SPINDOC, MAP2, TEX29, HCK, GSE1, SDK1, MYL9, OR2B11, MAG, DDR2, ALCAM, PRKCB, ASGR2, ZAN, ADAMTS3, TENM4, CDK5RAP2, MLLT3, NEBL, RB1, IFI44L, SHANK2, MTMR7, SACS, LAMB2, IQSEC1, VOPP1, ITFG2, SPATA3, TMEM178B, MAPK8IP2, STOX2, CDH2, CNTNAP2, TNKS, PKD1L1, FOXP1, KCNH7, CTH
